Source: Rummagene, which extracts columns of genes from supplementary tables. Genes are given as human symbols even where the study used another organism, and not in the table's order.

Genes (9): ATG12 ATG3 ATG5 ATG7 EP300 MAP1LC3A PIK3C3 TFEB ULK1
Column: 10522_2020_Article_9864.nxml--Protein
Caption: and executed by a set of highly conserved autophagy (ATG) proteins (Dikic and Elazar 20**1**)  Acetylation-sensitive proteins in autophagyTFEBFoxO1FoxO3aULK1VPS34Beclin 1ATG3ATG7ATG5ATG12LC3Ubp300p62

Paper: PMC7196094
